Gene lists read by software from the paper's tables and supplementary files (Rummagene). Names were converted to human gene symbols, whatever the organism studied; row order is not kept.

Genes (48): ADAMTS1, AXL, CDH2, CDKL2, CXCL16, DKK1, DOT1L, EPHA8, ETS2, FBN1, FOXP3, GATA3, GEMIN2, GSK3B, GSTP1, HAS2, HES1, HEY1, HEY2, HMGA1, HMGA2, ITCH, JAG1, JAG2, KRAS, LIFR, LUM, MAPK1, MAPK3, PINK1, PLAT, PLPP3, PRKN, PTEN, RAB8B, RHOA, SETDB1, SFRP1, SIX1, STK4, SYK, TCF3, TP53, TRAF3IP2, TWIST1, VCAN, YAP1, ZEB2
Column: CNR2-7-e1955.nxml-TABLE_2-Gene

Genes (69): AKT1, AKT2, AKT3, CDH1, CDKL2, CLDN12, CLDN16, CLDN18, CLDN19, CLDN23, CLDN3, CLDN5, CLDN6, CLDN7, CLDN9, COL4A1, COL4A3, COL4A6, DLL1, EZH2, FMNL2, FZD10, FZD4, GRB2, GSK3B, JAG1, KRAS, LATS2, MAP2K3, MAP2K4, MAP2K6, MAPK1, MAPK12, MAPK13, MAPK14, MAPK3, MAPK8, MMP15, MMP2, NOTCH1, NOTCH2, NOTCH4, NRP2, NUBPL, PDCD6, PIK3CA, PIK3CB, PIK3CD, PIK3R3, PKP2, RBBP4, SHC1, SOS2, SPARC, TGFB1, TGFB2, TGFB3, TGFBR2, TMPRSS4, TRAF6, TUSC3, TWIST1, TWIST2, WNT2B, WNT4, WNT5B, WNT6, WNT7B, ZEB2
Column: CNR2-7-e1955.nxml-TABLE_3-Gene

Paper: PMC10849934
